Paper: PMC3712260
Source: Rummagene, which extracts columns of genes from supplementary tables. Genes are given as human symbols even where the study used another organism, and not in the table's order.

Column: v1.xml-Table_3-Gene
Genes (9): LYN TNPO3 NMNAT2 UBE2L3 BLK SCUBE1 ICA1 XKR6 ATG5

Column: v1.xml-Table_4-Gene
Genes (12): CAPSL STAT4 FCGR2A SH2B3 SLC22A4 IL2RA IFIH1 TYK2 PTPN22 PTPN2 IL7R IL23R
